Gene lists read by software from the paper's tables and supplementary files (Rummagene). Names were converted to human gene symbols, whatever the organism studied; row order is not kept.

Genes (6): CD274, MSLN, ERBB2, EGFR, ROR1, MUC1
Column: 262_2020_Article_2735.nxml--Targeting_antigen
Caption: Among solid tumor types, a large proportion of CAR-T-cell research is focused on NSCLC [3**1**]  Potential targeting antigens of NSCLC for CAR constructs in clinical trialsEGFRMSLNMUC1TnMUC1CEAPD-L1 and CD80/CD86PD-L1ROR1HER2HER2, MSLN, Lewis-Y, PSCA, MUC1, PD-L1MAGE-A1, MAGE-A4, Muc1, GD2, MSLN

Paper: PMC7907037
